Paper: PMC7717782
Source: Rummagene, which extracts columns of genes from supplementary tables. Genes are given as human symbols even where the study used another organism, and not in the table's order.

Column: medi-99-e23554.nxml--Unnamed_0
Caption: of malignant tumors. Among these immunotherapies, immune checkpoint inhibitors are the most promising immunotherapy strategies.[2**3**]  Correlation analysis between TPX2 and immune checkpoints expressionExpressed on immune cellsPD1CTLA4CD28LAG3CD226TIGITCD96BTLAVISTATIM3
Genes (10): FGL1 PDCD1LG2 CEACAM1 CD80 CD274 CSF1R TNFRSF14 CD86 LGALS3 NECTIN2

Column: medi-99-e23554.nxml--Purity_1
Genes (9): CTLA4 VSIR CD226 CD28 TIGIT LAG3 HAVCR2 CD96 BTLA
